Gene lists read by software from the paper's tables and supplementary files (Rummagene). Names were converted to human gene symbols, whatever the organism studied; row order is not kept.

Genes (7): CH25H, IRF1, ADAR, EIF2AK2, IRF7, DDX60, ISG20
Column: cmi2014127a.nxml--ISG
Caption: immunity in HCV replication, and the potential functions of these ISGs, as outlined in **Table 1**  Functions of ISGs in HCV replicationRIG-I (also known as DDX58)DDX60ADARIRF1IRF7PKROAS/RNase LISG20IFITMIFITISG15/USP18ViperinCH25H

Paper: PMC4712384
